Gene lists read by software from the paper's tables and supplementary files (Rummagene). Names were converted to human gene symbols, whatever the organism studied; row order is not kept.

Genes (57): BCL2A1 BIRC2 CCL2 CCND1 CCND2 CCND3 CCNG1 CCR5 CD40 CD40LG CD48 CHUK CSF1 CSF1R CSF2 CTSB CXCL1 CXCL12 CXCL8 CXCR4 FASLG GADD45B GBP1 ICAM1 IKBKB IKBKG IL12B IL15 IL1A IL1B IL6 IRF7 MCL1 MMP11 MMP9 NFKB1 NFKB2 NFKBIA NFKBIB NLK PLAU PTGS2 REL RELA RELB SELE SOD2 TNC TNF TNFAIP3 TNFRSF10B TNFRSF11A TNFSF11 TRAF2 VCAM1 VEGFA XIAP
Column: 1471-2407-8-41.nxml--Gene_symbols
Caption: the remaining 56 genes were significantly upregulated in the 35 IBCs relative to the **2**  List of the significantly dysregulated NF-KB-related genes in IBCs relative to non IBCsUpregulated genes in IBCCXCL12PTGS2/COX2CCND2MCL1LTNFAIP3/A20GADD45BFASLGCXCL1/GRO1MCL1SNFKB1CCND3SELETNCVCAM1CD40CSF1RCD48TNFSF11/RANKLIER3LTNFRSF11A/RANKRELACCL2/MCP-1IKBKGTNFRSF10B/TRAILR2NFKBIBICAM1CD40LGCSF1PLAU/UPANFKB2IL15GBP1RELSOD2CHUKDownregulated gene in IBCBIRC4/XIAPMKI67ESR1/ERa

Genes (14): BIRC2 CCL2 CHUK CXCL12 MT-CO2 RELA SELE SOD2 TNC TNFAIP3 TNFRSF11A TNFSF11 VEGFA XIAP
Column: 1471-2407-8-41.nxml--Alternate_symbols

Genes (26): CCND2 CCND3 CD40 CD40LG CD48 CHUK CSF1 CSF1R CXCL12 FASLG GADD45B GBP1 ICAM1 IKBKG IL15 MCL1 MKI67 NFKB1 NFKB2 NFKBIB REL RELA SELE SOD2 TNC VCAM1
Column: 1471-2407-8-41.nxml--GENES

Paper: PMC2267801
